Paper: PMC7131892 (part 122 of 222)
Gene lists read by software from the paper's tables and supplementary files (Rummagene). Names were converted to human gene symbols, whatever the organism studied; row order is not kept.

Column: NIHMS1554664-supplement-Sup_DataSet_4.xlsx-GO_MDD_AB-Unnamed_201
Genes (20): CACNG2, CAPNS1, CDA, CDC42EP4, DHX36, GPER1, HDGF, KAT6B, KLHL12, LDB3, LHCGR, LTBP2, NEK7, NOLC1, NSD3, NTS, PCDHGB7, RNF138, SIRT3, TRAF6

Column: NIHMS1554664-supplement-Sup_DataSet_4.xlsx-GO_MDD_AB-Unnamed_202
Genes (20): BICD1, CDKN2A, CHP2, CIT, FBXO21, FCER1G, HCN4, HMCN1, LARS1, LPL, MESD, MYADM, NDEL1, PCDHGB1, PRRG2, SART1, SKI, STOX1, TGFB3, TRPM2

Column: NIHMS1554664-supplement-Sup_DataSet_4.xlsx-GO_MDD_AB-Unnamed_203
Genes (20): AUTS2, CHP2, CHRNB4, CLCF1, CPAP, CRIPT, E2F7, ECM1, HCLS1, HNRNPD, IL17RA, MASP1, MDM2, NCKAP1L, PCDHGA3, POLE3, SAE1, SCUBE1, SWAP70, YWHAB

Column: NIHMS1554664-supplement-Sup_DataSet_4.xlsx-GO_MDD_AB-Unnamed_204
Genes (19): ADAMTSL4, ALOX15B, CAPN10, CEP295, CRYAA, ELK4, FES, FGL2, IGF1R, KLHL36, LRP1, PCDHA3, PLS1, SMAD3, STK11, TAF5, TUBA3E, VAV3, YES1

Column: NIHMS1554664-supplement-Sup_DataSet_4.xlsx-GO_MDD_AB-Unnamed_205
Genes (20): ATAD5, CACNB3, CAV3, CENPV, CHEK1, CLU, CPA4, FBXL8, JAKMIP1, LAMTOR5, MAP1A, NLRP12, OBSL1, PCDHGA9, PDPK1, PINK1, RNF146, RPH3AL, S100A7, TOR2A

Column: NIHMS1554664-supplement-Sup_DataSet_4.xlsx-GO_MDD_AB-Unnamed_206
Genes (20): CD28, CD300A, CNPY4, EEF1AKMT1, F2R, FOXO3, LEFTY2, MPC2, MX2, NKX3-1, OSGEPL1, PAXBP1, PCDHGB3, PREX1, RASSF3, RC3H1, SHKBP1, SORBS3, SPIRE1, TP53

Column: NIHMS1554664-supplement-Sup_DataSet_4.xlsx-GO_MDD_AB-Unnamed_207
Genes (20): ATPSCKMT, CD3G, CDT1, COL8A1, FHOD3, GOLPH3L, IGF2, KIRREL1, LMO7, MINDY2, MTCL1, NEIL2, NLRP10, PADI4, PCDHGA4, PTK2B, PTPN11, RPTOR, SDC4, UBE2B

Column: NIHMS1554664-supplement-Sup_DataSet_4.xlsx-GO_MDD_AB-Unnamed_208
Genes (19): ARF1, CACNB3, CCSAP, CDT1, CHRM1, COL6A1, CRTC2, CSF1R, CTBP1, GATA2, IAPP, INPP5J, INVS, MBIP, MUC4, PSMA1, RAP2A, RNF38, WDR36

Column: NIHMS1554664-supplement-Sup_DataSet_4.xlsx-GO_MDD_AB-Unnamed_209
Genes (19): AHSG, EGR3, FEN1, HCAR2, HTR1B, KIF18A, MTCL1, NACC1, PKIG, PRKN, PRMT2, RNF144B, SFRP5, SKA1, SPCS3, STXBP5L, TRIP10, TRPM2, VIPAS39

Column: NIHMS1554664-supplement-Sup_DataSet_4.xlsx-GO_MDD_AB-Unnamed_210
Genes (19): APP, CADM1, CEP120, CHRM1, EPHA7, GHSR, GRAMD2B, GRIA2, HIPK4, KCNF1, MAPT, PAK2, PIK3R1, RNF121, SFRP2, STX18, TADA1, USP6, VASP

Column: NIHMS1554664-supplement-Sup_DataSet_4.xlsx-GO_MDD_AB-Unnamed_211
Genes (18): ABAT, AVIL, C15orf62, CAPN10, CHTOP, CRADD, FBXO11, FMOD, KIF5A, KLK14, LCK, MFF, MKKS, POMZP3, SMARCAD1, SUV39H2, TNN, TSLP

Column: NIHMS1554664-supplement-Sup_DataSet_4.xlsx-GO_MDD_AB-Unnamed_212
Genes (18): BARD1, C1QTNF12, CDK4, CLDN1, CRTC2, DSTN, EGFR, EGR1, EVL, FAM161B, HMCN2, KLK10, LDB3, LGALS9, PLOD2, PTPN9, SIN3A, WDTC1

Column: NIHMS1554664-supplement-Sup_DataSet_4.xlsx-GO_MDD_AB-Unnamed_213
Genes (19): CRH, HECW2, HSD17B12, ID1, ITGAM, KLK8, MAP2K1, NAXE, P4HA1, PFN3, PLA2G6, PRKACB, PTK2B, RANBP2, RPS6KA4, SEMA4F, TAFA3, WHAMM, WNT10B

Column: NIHMS1554664-supplement-Sup_DataSet_4.xlsx-GO_MDD_AB-Unnamed_214
Genes (19): CCR7, CCT8, CDK1, CHRNA2, CIT, FLCN, GMFB, HCN1, HERC3, KCNMB4, NCAM1, PCSK9, PKLR, PRKAA2, RFX6, RHBDF2, SOCS1, SYBU, YWHAG

Column: NIHMS1554664-supplement-Sup_DataSet_4.xlsx-GO_MDD_AB-Unnamed_215
Genes (19): AGT, CDK1, CXXC1, DPP6, HCN3, HERC6, IL13, KCNV1, LAMP1, NCKAP1L, NPY2R, RADIL, RBBP4, RHOJ, SETMAR, SPTAN1, STOM, TMEM131L, ZP1

Column: NIHMS1554664-supplement-Sup_DataSet_4.xlsx-GO_MDD_AB-Unnamed_216
Genes (19): ATP6V1C2, BICC1, FGD3, GLUD1, HERC5, HTR2B, IRS2, KAT6B, MAPK11, MMP3, MYO1C, MYSM1, NLGN1, OBSL1, PGPEP1, RASEF, TCAF2, TRIAP1, TRIM63

Column: NIHMS1554664-supplement-Sup_DataSet_4.xlsx-GO_MDD_AB-Unnamed_217
Genes (19): AGTR1, ANKRD1, ATG4D, BTLA, CUL4A, DNAH3, FBP1, FCHSD1, FREM2, INSR, IRS2, ITGAM, IWS1, KIF5B, NSMCE2, PREX1, VIL1, VILL, VPS26A

Column: NIHMS1554664-supplement-Sup_DataSet_4.xlsx-GO_MDD_AB-Unnamed_218
Genes (18): ADAMTS12, BRPF1, CDC42EP1, CDK1, CLDN3, DNM3, DYNC1I1, EDNRB, GGT7, LILRB4, PELI2, PFDN5, PRKCE, PYGO2, SDC4, SLIT2, TCF7L2, TNFRSF4

Column: NIHMS1554664-supplement-Sup_DataSet_4.xlsx-GO_MDD_AB-Unnamed_219
Genes (19): AHSG, BAIAP2L2, CHMP1A, DST, EML2, HDAC11, LRP1, LRRK2, PAK1, PAXIP1, PLRG1, RAC1, SYNJ1, TCAF2, TNFRSF4, TOGARAM1, TRIM8, UBE2Q2, VCP

Column: NIHMS1554664-supplement-Sup_DataSet_4.xlsx-GO_MDD_AB-Unnamed_220
Genes (19): ADORA2B, AGO2, ATXN7, AUTS2, BIN1, DRD2, F12, GID4, HDAC3, HMGB1, MSRB1, RAC2, RHNO1, SNCA, SPARCL1, TPPP3, VASP, VWA2, ZP3

Column: NIHMS1554664-supplement-Sup_DataSet_4.xlsx-GO_MDD_AB-Unnamed_221
Genes (19): ANAPC11, B3GAT3, BCL2, CALM3, CAPN7, CCNA2, CTBP1, DSPP, IL1RAP, KCNC2, KIF5B, LRRC8A, MKKS, MKLN1, MTOR, PDCD1, SOX4, UCN, USP19

Column: NIHMS1554664-supplement-Sup_DataSet_4.xlsx-GO_MDD_AB-Unnamed_222
Genes (19): CBX4, CEP57, CRTC2, DMP1, DSTN, DTX3L, LRRK2, MYO1B, NAPSA, OPA1, OR1A2, PCNT, PDGFC, PPIA, RNF139, TMOD1, TRAPPC12, VEGFC, WNT1

Column: NIHMS1554664-supplement-Sup_DataSet_4.xlsx-GO_MDD_AB-Unnamed_223
Genes (19): ANK3, ARK2C, ARPC5L, BMP4, CAPZA2, CGNL1, GLRA1, HMGB1, ID1, MEAF6, MEPE, MYO18A, OVOL1, PCBD1, PKIA, PRNP, RUSC1, SENP3, USP29

Column: NIHMS1554664-supplement-Sup_DataSet_4.xlsx-GO_MDD_AB-Unnamed_224
Genes (19): ABI3BP, ADAM8, CASP9, CCL21, CD55, CKS1B, EIF2AK3, FBXO15, HDAC3, MZT1, PHIP, RACGAP1, RNF168, SOX9, SRC, TAF10, TAF6L, TMOD2, TUBGCP3

Column: NIHMS1554664-supplement-Sup_DataSet_4.xlsx-GO_MDD_AB-Unnamed_225
Genes (19): BAG3, BMP2, CCR7, CD47, EGFR, FCHSD2, FEM1A, INSM1, KLHL21, MBP, MMP21, PALLD, PRNP, PRTG, RPS6KA4, SNX33, SPIRE2, USPL1, WDR82

Column: NIHMS1554664-supplement-Sup_DataSet_4.xlsx-GO_MDD_AB-Unnamed_226
Genes (19): ADA, ADAMTS1, AGO3, ARL2, ARV1, ATP6V1B2, CBLC, CLEC9A, CNDP2, CSRP3, GOLGA2, JUP, KIF26B, NIPBL, PFKM, PRKAA2, RDX, TOPAZ1, VIL1

Column: NIHMS1554664-supplement-Sup_DataSet_4.xlsx-GO_MDD_AB-Unnamed_227
Genes (17): ADAMTS5, AKAP9, ANG, ATP6V0D2, CD3D, DISC1, EPB41L4A, GFI1, GJA1, JUP, NOSIP, PIN1, PLK3, PRDM9, SLC39A10, SPTBN5, UNC13B

Column: NIHMS1554664-supplement-Sup_DataSet_4.xlsx-GO_MDD_AB-Unnamed_228
Genes (19): ACTR2, ADAM20, ARPC4, ATG13, BTC, COP1, DPY30, FOXJ1, HAP1, MACF1, NTRK2, PBXIP1, SCAMP5, SRC, SRR, TUBGCP6, USP49, WNT7A, ZIC1

Column: NIHMS1554664-supplement-Sup_DataSet_4.xlsx-GO_MDD_AB-Unnamed_229
Genes (19): ADAMDEC1, ANGPTL4, ANXA7, ARPC1A, BMP6, CCT3, CDC42EP1, CNN1, DPP10, EIF4EBP2, IWS1, KDM1B, MMP16, PELI1, PLK3, SELENOT, SMARCA4, UBE2C, UFC1

Column: NIHMS1554664-supplement-Sup_DataSet_4.xlsx-GO_MDD_AB-Unnamed_230
Genes (18): ABI2, ADAM30, ADAMTS3, ADORA2A, ARPIN, BAIAP2L2, BST2, CLASP2, CLEC6A, DPP4, DTL, IVL, NSD1, RBM4, SESN3, SFN, TK1, TTN

Column: NIHMS1554664-supplement-Sup_DataSet_4.xlsx-GO_MDD_AB-Unnamed_231
Genes (19): ACTN4, ATP2A2, BRD7, CDK5R1, CHUK, CLRN1, KCTD5, MCU, MMP14, PAK1, PDCD1LG2, PYGO2, RAC2, SMO, SPHK1, TMOD3, TPP2, TWF2, UBR3

Column: NIHMS1554664-supplement-Sup_DataSet_4.xlsx-GO_MDD_AB-Unnamed_232
Genes (19): ACAN, ADAMTS8, ANG, ARPC1B, BRSK2, CHRNA10, CRLF3, FMN1, HK1, KIF15, KRT17, LAMTOR1, MARCHF4, RAG1, RHOG, SCARA5, SEMA7A, YEATS2, ZNF335

Column: NIHMS1554664-supplement-Sup_DataSet_4.xlsx-GO_MDD_AB-Unnamed_233
Genes (19): ADAMTS4, AP1AR, APOE, ARPIN-AP3S2, CARD11, CDK5R1, CNIH2, CTSL, GHRL, HMSD, KCNV2, MAP9, MEAF6, MIEF2, MTCL2, MYO1B, PAK4, PRKCB, UBA3

Column: NIHMS1554664-supplement-Sup_DataSet_4.xlsx-GO_MDD_AB-Unnamed_234
Genes (19): AGTPBP1, ARIH2, ARPC4-TTLL3, ATG3, CGNL1, FOXO1, GMFG, KCNB1, KCTD6, KIF6, KLF15, LAD1, PARL, PHB1, PIDD1, PNP, RAP1GDS1, TRIM16, TRPM4

Column: NIHMS1554664-supplement-Sup_DataSet_4.xlsx-GO_MDD_AB-Unnamed_235
Genes (19): ADAM19, AKAP6, ARHGAP1, BBS4, CD28, CDK5, CHMP4A, DMAP1, HIP1R, HMHB1, IGF2, KLHL8, LATS1, MLKL, ORM2, SENP2, SPON2, TMOD2, TOX

Column: NIHMS1554664-supplement-Sup_DataSet_4.xlsx-GO_MDD_AB-Unnamed_236
Genes (19): ADAMTS13, ATG13, CD3E, ERBB4, FER, GNL3, KCNG4, KIF27, KMT2D, LATS1, MAGEL2, MARCHF1, NFATC1, NTRK3, ORM1, PINK1, TAS1R2, TTBK2, USP30

Column: NIHMS1554664-supplement-Sup_DataSet_4.xlsx-GO_MDD_AB-Unnamed_237
Genes (19): AKAP5, AZGP1, BRK1, CAP1, CSRP3, ESPL1, GIP, KCTD19, KLRK1, KREMEN2, MIF, OTUB1, PDE3B, RCC2, REEP3, RNF175, SFN, SSH2, WDR82

Column: NIHMS1554664-supplement-Sup_DataSet_4.xlsx-GO_MDD_AB-Unnamed_238
Genes (19): ADCYAP1, ATP13A2, BARX1, CACNA2D1, CALR, CORO7, CTNNB1, EXOSC6, INS, LETM1, MARCHF6, MATN1, NRXN1, PDLIM4, PRDM9, RIMS2, RIPK3, SKA3, USP15

Column: NIHMS1554664-supplement-Sup_DataSet_4.xlsx-GO_MDD_AB-Unnamed_239
Genes (18): ABRAXAS2, BMI1, CDK5R1, CLEC5A, CPM, DIAPH1, F2, IMPACT, LDLR, MFF, NPHP4, NSD1, RAD23A, RPTOR, SDC3, SKP2, TLR9, UBE2J2

Column: NIHMS1554664-supplement-Sup_DataSet_4.xlsx-GO_MDD_AB-Unnamed_240
Genes (18): ALPL, APOE, BRD7, CAPN9, DFFB, DOC2B, GABPA, ING5, ITGB2, MIEF2, MIF, OAZ2, PPFIA1, PRKAA1, PTPN11, RNF145, SPACA9, VAV1

Column: NIHMS1554664-supplement-Sup_DataSet_4.xlsx-GO_MDD_AB-Unnamed_241
Genes (17): ARIH2, CEP295, COLGALT1, DCXR, DLG4, HCLS1, HR, KLF10, MEIOC, NPHP4, PCNT, RMND5B, SENP8, SHLD3, SOD1, USP37, WNT4

Column: NIHMS1554664-supplement-Sup_DataSet_4.xlsx-GO_MDD_AB-Unnamed_242
Genes (17): ACTN4, AKT1, APBB1, ATP6V1C1, CEP57, DMAP1, KLHL3, LLGL1, LYN, NLGN1, OLFML2B, OR2A4, SLC35D3, TET2, USP44, VPS11, ZBED3

Column: NIHMS1554664-supplement-Sup_DataSet_4.xlsx-GO_MDD_AB-Unnamed_243
Genes (17): ADCY8, ARFIP2, ARPC1B, CCT2, IGLL5, LGR6, LSM10, PDCD6IP, POP5, PRKD1, PTPN11, RNF44, S100A9, SCRN1, SIN3A, VPS28, WDTC1

Column: NIHMS1554664-supplement-Sup_DataSet_4.xlsx-GO_MDD_AB-Unnamed_244
Genes (16): ADAMTS7, BARHL2, CAMSAP1, CHD3, CLMP, COL6A3, CSNK1G2, GATA2, GHRL, INPP5K, KCNS3, KMT2D, NEUROG1, NLRP3, SHPRH, STING1

Column: NIHMS1554664-supplement-Sup_DataSet_4.xlsx-GO_MDD_AB-Unnamed_245
Genes (16): APPL1, ASB15, BMAL1, CDK1, CIB1, CNST, COL5A1, CRABP2, CTNNB1, IGFBP7, NDEL1, OAZ2, RAD51B, TANK, TRMT61B, VPS4A

Column: NIHMS1554664-supplement-Sup_DataSet_4.xlsx-GO_MDD_AB-Unnamed_246
Genes (16): ARHGEF11, ASB10, GSC, HAX1, HCLS1, IHH, KCNG3, KIAA1586, NCK1, PLK1, PRKN, SETMAR, TUBGCP2, UBE2E2, USP20, VSNL1

Column: NIHMS1554664-supplement-Sup_DataSet_4.xlsx-GO_MDD_AB-Unnamed_247
Genes (16): ARF1, CNOT10, DMTN, DYDC1, FBLN2, FBXO25, FZD5, GMFG, KCND3, KCNE1, MAP1A, MBD2, PSMB7, SETD5, STAC3, WASF3

Column: NIHMS1554664-supplement-Sup_DataSet_4.xlsx-GO_MDD_AB-Unnamed_248
Genes (16): ADAMTS9, AIM2, CLIP1, CTSV, GNAT2, ING5, MAPRE2, MRGPRX2, MYH10, PRND, RAB5A, RIOX2, STC1, UBE2L3, UHRF2, YOD1

Column: NIHMS1554664-supplement-Sup_DataSet_4.xlsx-GO_MDD_AB-Unnamed_249
Genes (16): ASXL1, ATP6V0D1, CAPN11, CDKN2A, CHEK2, CPA3, FES, GOLGA2, GOLGA4, HIP1R, MYBPH, NKX6-1, PRNP, TET2, UBL4B, WNT2B

Column: NIHMS1554664-supplement-Sup_DataSet_4.xlsx-GO_MDD_AB-Unnamed_250
Genes (16): AGTR1, CDC73, EIF2AK3, HSF1, IL17RC, LATS1, LRSAM1, MYH11, SHC1, SIN3A, SLC35D3, SLC51B, STIM1, TGM4, TINAG, ZNF274

Column: NIHMS1554664-supplement-Sup_DataSet_4.xlsx-GO_MDD_AB-Unnamed_251
Genes (16): ACTR3B, CDK10, CLEC3B, GFAP, HDAC3, HERC4, LRP4, MAPT, PRCP, PRKD1, SETMAR, SH2B2, SLIT2, TMCC1, TUBA1C, ZC3H12A

Column: NIHMS1554664-supplement-Sup_DataSet_4.xlsx-GO_MDD_AB-Unnamed_252
Genes (16): ADCY9, AGO4, BAP1, CAP1, CHP1, EDIL3, GGH, IQGAP2, JMJD1C, KLHL35, KRAS, NCKAP5L, PBX1, RNF213, SDR16C5, SEPTIN5

Column: NIHMS1554664-supplement-Sup_DataSet_4.xlsx-GO_MDD_AB-Unnamed_253
Genes (16): C1QTNF1, CDK2AP2, COPRS, DYDC1, EGFLAM, FOXE3, KCNJ11, KLHL1, PRKCD, RASA1, RNF138, SELENON, SWAP70, TMPRSS4, TUBG1, UBE2G2

Column: NIHMS1554664-supplement-Sup_DataSet_4.xlsx-GO_MDD_AB-Unnamed_254
Genes (16): APC, CIB1, DIAPH1, EIF4EBP1, ICE1, KCNMB1, KCTD13, MCRS1, MICAL2, MMP7, NLRP3, RELL2, TADA2B, TADA3, TEKT1, UBE3B

Column: NIHMS1554664-supplement-Sup_DataSet_4.xlsx-GO_MDD_AB-Unnamed_255
Genes (16): ARHGAP18, CAPN2, DYNC1H1, F2RL1, HID1, HNF1A, KDM2A, LRRK2, MMP20, PPFIA1, PRKN, RNF144A, SHH, SLC22A1, SPIRE1, ZNF274

Column: NIHMS1554664-supplement-Sup_DataSet_4.xlsx-GO_MDD_AB-Unnamed_256
Genes (15): ARFIP2, COL1A2, EGFR, FBXO4, HOOK3, INHBB, KAT5, MMP27, MSL2, MUC20, P2RX4, ROCK2, SHH, SRC, UBE2L3

Column: NIHMS1554664-supplement-Sup_DataSet_4.xlsx-GO_MDD_AB-Unnamed_257
Genes (16): CACUL1, CD2AP, DOCK2, DOCK5, GABRB1, INPP5K, KIF5C, LAMP1, MDFIC, MMP13, PIWIL2, RUVBL1, SHMT1, SLC30A8, TADA2B, TNFRSF11B

Column: NIHMS1554664-supplement-Sup_DataSet_4.xlsx-GO_MDD_AB-Unnamed_258
Genes (15): ANKRD6, ARK2N, DDRGK1, GPER1, GSN, MYBPC3, NKX6-1, REEP4, RELA, SBSPON, SGF29, TMPRSS13, TRIM72, UBL4B, WASF3

Column: NIHMS1554664-supplement-Sup_DataSet_4.xlsx-GO_MDD_AB-Unnamed_259
Genes (15): ATG10, CAMP, CASP1, CTHRC1, DYNLRB2, FHOD3, HTR7, KCNA3, MAP3K7, MICALL2, MSL2, MTHFR, MYBPH, SLC51B, TFDP1

Column: NIHMS1554664-supplement-Sup_DataSet_4.xlsx-GO_MDD_AB-Unnamed_260
Genes (16): ADM, CASP5, CDK5, CHRND, FREM1, HCN1, KCNA2, LIPT2, MYH11, NUDT16, PDGFRA, PPP1CC, SNTB2, TBL1XR1, TRIM36, UBL5

Column: NIHMS1554664-supplement-Sup_DataSet_4.xlsx-GO_MDD_AB-Unnamed_261
Genes (16): ACTR3B, ADAM10, ANXA1, COL1A2, INSIG1, MDM4, MED21, MIEF2, PAK1, ROR2, RUVBL1, SYK, TAF7, TCAF1, UCMA, WNT10A

Column: NIHMS1554664-supplement-Sup_DataSet_4.xlsx-GO_MDD_AB-Unnamed_262
Genes (16): APBB1, AVIL, C6orf89, CDC42EP2, CLCA2, GBA1, LRIG2, PDE2A, PER1, RANBP2, RGS14, SCYL2, SGF29, SPIDR, SWAP70, VWA2

Column: NIHMS1554664-supplement-Sup_DataSet_4.xlsx-GO_MDD_AB-Unnamed_263
Genes (16): ADRA2A, CD247, CHP1, CLEC4E, CNOT7, DCXR, FBXL2, GATA2, GPER1, HTRA1, IMPDH2, MICAL1, MICAL2, NFATC2IP, PREPL, SCEL

Column: NIHMS1554664-supplement-Sup_DataSet_4.xlsx-GO_MDD_AB-Unnamed_264
Genes (16): ADAMTS15, AQP11, CDK5, CHP2, E2F4, FAM161A, FHOD1, LOXL2, LRRK2, PCGF5, RAC1, RMND5A, SREBF2, STAMBPL1, SUMO4, TWF1

Column: NIHMS1554664-supplement-Sup_DataSet_4.xlsx-GO_MDD_AB-Unnamed_265
Genes (16): ADAMTS14, APOD, DMAP1, EHMT1, FBN1, FER, GABARAP, KCNG2, KLF4, PRKACG, PSRC1, RACK1, SMAD3, TAS2R13, TRIP12, VILL

Column: NIHMS1554664-supplement-Sup_DataSet_4.xlsx-GO_MDD_AB-Unnamed_266
Genes (15): BEND3, CDK1, DAB2IP, EPS8, FLNB, LONRF1, MFAP4, MTA1, NOD2, NUP62, PTPN1, RNF212, SENP7, SPIRE1, TSHR

Column: NIHMS1554664-supplement-Sup_DataSet_4.xlsx-GO_MDD_AB-Unnamed_267
Genes (16): BEND3, CCNL2, DCLK2, FOLR2, HSP90B1, KCTD12, LCP1, LEPROT, MYC, NF1, OR51E2, POU4F2, ROCK2, SETD3, TRIM11, USP8

Column: NIHMS1554664-supplement-Sup_DataSet_4.xlsx-GO_MDD_AB-Unnamed_268
Genes (16): CACNB3, DYNC1H1, EDNRA, FIS1, GJB2, KMT5A, MIF, MYBPC3, NAV2, RAC1, SH3RF1, SHARPIN, SPPL2A, SUZ12, TLR2, TTLL6

Column: NIHMS1554664-supplement-Sup_DataSet_4.xlsx-GO_MDD_AB-Unnamed_269
Genes (16): APH1B, DRD1, ELOC, ERMN, HOOK1, INS, ITLN1, JMY, KIF5B, MMP26, MTCL1, SRC, SULF1, TAF7, TSC1, VAMP2

Column: NIHMS1554664-supplement-Sup_DataSet_4.xlsx-GO_MDD_AB-Unnamed_270
Genes (16): BIN1, CHRM1, COPS4, DCTPP1, FHOD3, FNTB, KRT1, NELFA, NSMF, PER1, PINX1, PLEKHH2, RABGEF1, SVIP, TPPP, YAP1

Column: NIHMS1554664-supplement-Sup_DataSet_4.xlsx-GO_MDD_AB-Unnamed_271
Genes (16): ABI1, ADAM9, CASP7, CCPG1, ENPEP, FBXL18, GATA2, INS, KCTD4, PDGFRA, PRMT3, RTF1, SOST, TBCA, TMEM123, UBL5

Column: NIHMS1554664-supplement-Sup_DataSet_4.xlsx-GO_MDD_AB-Unnamed_272
Genes (14): APC, CASP6, EHMT1, GJA1, LTBP3, MAP6, MFF, PCGF3, PLCB2, PRF1, RNF20, TCAF1, TMOD1, VWA2

Column: NIHMS1554664-supplement-Sup_DataSet_4.xlsx-GO_MDD_AB-Unnamed_273
Genes (14): C1RL, CD36, COL3A1, CTSV, DNAI2, KCTD2, LGALS9, MED7, MORF4L1, PLN, SERPINA12, SETD2, SIX3, WNT3A

Column: NIHMS1554664-supplement-Sup_DataSet_4.xlsx-GO_MDD_AB-Unnamed_274
Genes (14): ADIPOQ, ARPC5L, AVIL, BACH1, CHRNA1, DHH, GLRX5, HDAC3, IL13, KDM4D, NPNT, PRKCB, UNC13B, WNT7A

Column: NIHMS1554664-supplement-Sup_DataSet_4.xlsx-GO_MDD_AB-Unnamed_275
Genes (14): CELA1, CLDN7, COL4A3, INPP5F, ITGAM, MAP3K11, MICAL1, NDEL1, RUVBL2, SH3RF2, TLN1, USP7, USP8, ZFYVE27

Column: NIHMS1554664-supplement-Sup_DataSet_4.xlsx-GO_MDD_AB-Unnamed_276
Genes (14): ADAM21, CCL21, DEPTOR, EP400, LEF1, MARS1, MDM2, PYDC1, SAA1, SDC2, SHMT2, TET3, UBE2J1, UBE2L6

Column: NIHMS1554664-supplement-Sup_DataSet_4.xlsx-GO_MDD_AB-Unnamed_277
Genes (14): CDH2, CRK, DNAH12, EGF, FBXO32, FCHSD2, FHOD1, FMN2, KCNA4, MCRS1, NLGN2, SETD3, SREBF2, WDR20

Column: NIHMS1554664-supplement-Sup_DataSet_4.xlsx-GO_MDD_AB-Unnamed_278
Genes (14): ARRB1, COL8A2, IGF2, KCNB2, KCNMA1, KLC2, KMT5A, MSL1, MYRIP, NSMCE2, NUP62, PPP3CA, USP3, VILL

Column: NIHMS1554664-supplement-Sup_DataSet_4.xlsx-GO_MDD_AB-Unnamed_279
Genes (14): ADAMTS17, CDK1, CKAP2, DCTN2, DYNLT2B, KCTD16, KLHL40, LAMB2, LRRK2, PRICKLE1, RAB8A, SDCBP, VPS33B, WHAMM

Column: NIHMS1554664-supplement-Sup_DataSet_4.xlsx-GO_MDD_AB-Unnamed_280
Genes (14): BAG4, CKAP5, CTNNB1, KCTD8, LCP1, LEPROT, LGR5, LRRC15, PAX5, PCSK6, RDX, RNF111, SUMO3, TCAF2

Column: NIHMS1554664-supplement-Sup_DataSet_4.xlsx-GO_MDD_AB-Unnamed_281
Genes (14): BAIAP2, CD14, FIS1, FURIN, KCNJ12, KIF23, NELFA, NPFF, NRG1, RAB31, RAC1, SUPT3H, TPSAB1, TRIM63

Column: NIHMS1554664-supplement-Sup_DataSet_4.xlsx-GO_MDD_AB-Unnamed_282
Genes (14): ALDH1A3, CELA1, EFEMP2, ERMN, ITPKA, KIF5B, NCK1, RNF166, SEC11A, SIAH3, SMYD3, STAT3, TUBB6, WDR5

Column: NIHMS1554664-supplement-Sup_DataSet_4.xlsx-GO_MDD_AB-Unnamed_283
Genes (13): AHCYL1, BIN1, COL6A5, FBXW5, GPR27, KCND2, MUC1, PPP1R9A, TCP11L1, TLE3, TRRAP, UQCRC2, VAMP2

Column: NIHMS1554664-supplement-Sup_DataSet_4.xlsx-GO_MDD_AB-Unnamed_284
Genes (14): ABI1, ADAMTS18, ATL3, DMTN, EGFL7, GRM5, HDAC2, MORF4L1, PLA2G1B, RMDN1, SKIC8, SPTBN5, UBE2Z, USP17L2

Column: NIHMS1554664-supplement-Sup_DataSet_4.xlsx-GO_MDD_AB-Unnamed_285
Genes (14): ACTR2, CDK5R1, HPSE2, HSF1, LYN, MBTPS1, PCSK9, PIWIL2, SETD4, TGFB1I1, TMOD1, TRH, UBR1, WNT9B

Column: NIHMS1554664-supplement-Sup_DataSet_4.xlsx-GO_MDD_AB-Unnamed_286
Genes (13): ADAMTS20, AMFR, CALHM1, CDK5RAP2, CTRL, MYPN, NKD1, PHF2, PRKCE, SIN3A, SNF8, TBL1XR1, TET3

Column: NIHMS1554664-supplement-Sup_DataSet_4.xlsx-GO_MDD_AB-Unnamed_287
Genes (13): ABI2, ARPC5L, ATP13A2, CLTC, DPEP3, MCRS1, MMRN2, PPID, PTAFR, RXRA, TUBAL3, UBE2J2, ZNF335

Column: NIHMS1554664-supplement-Sup_DataSet_4.xlsx-GO_MDD_AB-Unnamed_288
Genes (13): ACE, AKR1C1, ARRB2, CCL21, DRD5, MIER1, NDNF, NPEPPS, PTGER4, RCC2, SUMO2, TMOD3, ZER1

Column: NIHMS1554664-supplement-Sup_DataSet_4.xlsx-GO_MDD_AB-Unnamed_289
Genes (13): AP1AR, C6orf89, CARMIL2, CCDC66, DAG1, EIF4A3, FGG, MED27, MSL1, P2RX2, P2RY1, RIPK1, SCRN2

Column: NIHMS1554664-supplement-Sup_DataSet_4.xlsx-GO_MDD_AB-Unnamed_290
Genes (13): ARHGAP35, CSNK1D, CSPG4, FCHSD2, FGA, FIGN, KCTD21, LDB1, NOC2L, RAP1GDS1, RHBDL3, UBE2Q1, WNT10B

Column: NIHMS1554664-supplement-Sup_DataSet_4.xlsx-GO_MDD_AB-Unnamed_291
Genes (13): AFG3L2, ARRB1, FBXL13, FGB, IGFBP4, MTA1, MZB1, PARVG, PHOSPHO1, PRMT6, RNF222, RYR1, VAV2

Column: NIHMS1554664-supplement-Sup_DataSet_4.xlsx-GO_MDD_AB-Unnamed_292
Genes (13): FBXO27, FGD4, FSCB, HDAC3, LONP1, MEP1B, NUMA1, PLA2G1B, PODN, PRDM15, SLC8A1, SPTBN4, TRIM16

Column: NIHMS1554664-supplement-Sup_DataSet_4.xlsx-GO_MDD_AB-Unnamed_293
Genes (13): AP2M1, CEP57L1, DPP9, EVL, FGFBP3, GAS2L3, KLHL10, PAX5, PDGFD, PRNP, RDX, SH3GL1, USP17L2

Column: NIHMS1554664-supplement-Sup_DataSet_4.xlsx-GO_MDD_AB-Unnamed_294
Genes (13): ADAMTS10, APP, ASB16, C1QTNF4, CD248, INSR, KDM4E, NPHS1, RHOF, RP1L1, SUPT3H, TRPV1, TUBGCP4

Column: NIHMS1554664-supplement-Sup_DataSet_4.xlsx-GO_MDD_AB-Unnamed_295
Genes (13): AKT1, ALOX15, ANXA6, ATP6V0E2, C2CD2L, DIAPH3, MED11, RBM14, RNPEPL1, SPTBN5, TUBA8, WDR5, ZG16

Column: NIHMS1554664-supplement-Sup_DataSet_4.xlsx-GO_MDD_AB-Unnamed_296
Genes (13): ARHGEF19, BCL2L1, CAPN10, CCNF, DRAXIN, FRMD6, IFT172, KMT2B, KNTC1, NPPA, RASGRP1, SRC, TRRAP

Column: NIHMS1554664-supplement-Sup_DataSet_4.xlsx-GO_MDD_AB-Unnamed_297
Genes (12): ABLIM3, ARPC5, BLM, CELSR2, CYP1B1, GPR65, HDAC2, LPL, PSMB6, SEPTIN9, SLC25A33, SYVN1

Column: NIHMS1554664-supplement-Sup_DataSet_4.xlsx-GO_MDD_AB-Unnamed_298
Genes (12): ACTR2, CLEC14A, FAM110C, FGF7, KLK3, P2RY6, PIWIL2, SAA1, SLC22A6, TMOD4, WNT9A, ZYG11B

Column: NIHMS1554664-supplement-Sup_DataSet_4.xlsx-GO_MDD_AB-Unnamed_299
Genes (12): ATL1, ATP6V1C2, CD151, CDC42EP3, DNAH14, EMILIN1, JUP, KLHL21, MMEL1, PTEN, TOPORS, TPM1

Column: NIHMS1554664-supplement-Sup_DataSet_4.xlsx-GO_MDD_AB-Unnamed_300
Genes (12): BBS4, CALR, CELA2A, KIF18B, NPPC, PLK3, PLN, PRNP, RPS27A, TRIM54, TRIM58, ZNF335

Column: NIHMS1554664-supplement-Sup_DataSet_4.xlsx-GO_MDD_AB-Unnamed_301
Genes (12): ADAMTS14, CD34, FCN3, GPC5, KATNA1, KCNRG, KLF11, KLHDC8A, LDB1, LMOD3, NTRK3, RAB5A

Column: NIHMS1554664-supplement-Sup_DataSet_4.xlsx-GO_MDD_AB-Unnamed_302
Genes (12): ARC, CELA3A, CTR9, LMOD1, MAPT, MYLK3, MYPN, PRL, RBMS3, TLR1, TRIM17, VWA1

Column: NIHMS1554664-supplement-Sup_DataSet_4.xlsx-GO_MDD_AB-Unnamed_303
Genes (12): ABI2, CD247, CEBPB, LEP, LIMD1, PDPK1, PIGK, PRMT6, SHTN1, SSC5D, TRIM46, ZSWIM2

Column: NIHMS1554664-supplement-Sup_DataSet_4.xlsx-GO_MDD_AB-Unnamed_304
Genes (12): ARPC2, DYNC2H1, FBXO41, HRAS, MXRA7, RELA, RYR3, SSH2, TGM2, TINAGL1, TMEM108, TMOD3

Column: NIHMS1554664-supplement-Sup_DataSet_4.xlsx-GO_MDD_AB-Unnamed_305
Genes (11): ADCY5, ADORA1, AP1AR, BCAS3, CD3E, DNAH17, EEF1AKMT2, PDZK1, PSMA5, SNCA, SNORC

Column: NIHMS1554664-supplement-Sup_DataSet_4.xlsx-GO_MDD_AB-Unnamed_306
Genes (12): ANXA2, COL2A1, CSKMT, GLMN, MINK1, RNF149, SFRP2, SMARCC1, SPTA1, TGM2, TUBB4B, USP21

Column: NIHMS1554664-supplement-Sup_DataSet_4.xlsx-GO_MDD_AB-Unnamed_307
Genes (12): ADAMTSL4, ARHGDIA, COL18A1, DCST1, DHX36, DYNC1H1, GLRA3, JUP, LUM, NKX6-1, RACK1, RNF212B

Column: NIHMS1554664-supplement-Sup_DataSet_4.xlsx-GO_MDD_AB-Unnamed_308
Genes (12): ATG13, CTSK, FREM3, GPX3, KBTBD8, KRT71, MYO5A, NKD2, RYK, SMAD4, TLR6, TRIM16

Column: NIHMS1554664-supplement-Sup_DataSet_4.xlsx-GO_MDD_AB-Unnamed_309
Genes (12): ADCY6, DNAH10, EID1, GLRA1, GPC6, KCTD11, LPL, MINDY1, RB1, RNF25, TRPM2, UCN

Column: NIHMS1554664-supplement-Sup_DataSet_4.xlsx-GO_MDD_AB-Unnamed_310
Genes (11): ADAM15, CAPN10, CCBE1, FIS1, G3BP1, MAP1LC3C, PRKCD, PTPN2, RCHY1, RHOF, SFN

Column: NIHMS1554664-supplement-Sup_DataSet_4.xlsx-GO_MDD_AB-Unnamed_311
Genes (12): ARHGEF19, CDK5R1, DCDC2, DGCR6, FBXO40, GPR65, GUCY1A1, KIF13B, KMT2B, PSEN2, UCP2, VSTM5

Column: NIHMS1554664-supplement-Sup_DataSet_4.xlsx-GO_MDD_AB-Unnamed_312
Genes (11): ARFIP1, DAAM2, DNM3, DTX3L, EMILIN3, FBLN5, MIEF2, MIF, MYOM3, REN, SHMT1

Column: NIHMS1554664-supplement-Sup_DataSet_4.xlsx-GO_MDD_AB-Unnamed_313
Genes (11): ARIH2, EFNA5, F2RL1, KCTD7, RNF168, RSPO3, SCRN3, SLC38A9, STRIP1, TPM1, TUBA3C

Column: NIHMS1554664-supplement-Sup_DataSet_4.xlsx-GO_MDD_AB-Unnamed_314
Genes (10): BBS4, CASQ1, CHMP4A, CPO, EGFR, FBXW12, FLRT2, IL17RA, RICTOR, TRIM72

Column: NIHMS1554664-supplement-Sup_DataSet_4.xlsx-GO_MDD_AB-Unnamed_315
Genes (11): ABL2, AGTRAP, ANAPC10, BRK1, DMAP1, GPER1, IGFBP1, MYLK3, OLFML2A, RHBDD1, TOGARAM1

Column: NIHMS1554664-supplement-Sup_DataSet_4.xlsx-GO_MDD_AB-Unnamed_316
Genes (10): ADAMTSL5, ALOX15B, AP3S1, CHRNB3, ECE2, KATNB1, NOS3, PIP5K1A, PRC1, RNF180

Column: NIHMS1554664-supplement-Sup_DataSet_4.xlsx-GO_MDD_AB-Unnamed_317
Genes (10): CDK5, CHRNA6, CORIN, KIF2B, MED30, OAZ2, PTPN11, PTPN20, RAB13, THBS2

Column: NIHMS1554664-supplement-Sup_DataSet_4.xlsx-GO_MDD_AB-Unnamed_318
Genes (10): CFL2, EMID1, HCLS1, RNF183, RSPO2, SSH2, TH, TPM3, TTLL13, USP53

Column: NIHMS1554664-supplement-Sup_DataSet_4.xlsx-GO_MDD_AB-Unnamed_319
Genes (10): ADAMTS16, ARF6, BCAM, CSNK1D, HAX1, HECTD2, KCNE1, NOTCH1, RPH3AL, TTLL3

Column: NIHMS1554664-supplement-Sup_DataSet_4.xlsx-GO_MDD_AB-Unnamed_320
Genes (10): ACTA1, COL4A1, F2R, GZMA, HAUS3, MARCHF8, PENK, TBCD, TCF7L2, TSC1

Column: NIHMS1554664-supplement-Sup_DataSet_4.xlsx-GO_MDD_AB-Unnamed_321
Genes (10): ADAMTS19, AMTN, ARF1, CDC50B, DRD2, EML6, KBTBD6, RET, SLC2A4, SMAD4

Column: NIHMS1554664-supplement-Sup_DataSet_4.xlsx-GO_MDD_AB-Unnamed_322
Genes (10): ARHGAP42, BTRC, CAV3, CDC42BPA, GRIK4, KIF4B, NLRP10, P3H4, PM20D2, THSD4

Column: NIHMS1554664-supplement-Sup_DataSet_4.xlsx-GO_MDD_AB-Unnamed_323
Genes (10): AGBL3, APP, ARIH1, AVPR1A, COL14A1, CSF1R, CYP2A6, NPHP1, PLCB3, SLC8A1

Column: NIHMS1554664-supplement-Sup_DataSet_4.xlsx-GO_MDD_AB-Unnamed_324
Genes (10): AOPEP, CUL5, ILK, LATS2, MYOM3, PLSCR1, SLC35D3, SOCS3, TMEFF2, TUBB3

Column: NIHMS1554664-supplement-Sup_DataSet_4.xlsx-GO_MDD_AB-Unnamed_325
Genes (10): CFAP206, DIXDC1, ESPNL, HCAR2, KIF2C, MINDY3, NDEL1, PDE4B, RAG1, ZP3

Column: NIHMS1554664-supplement-Sup_DataSet_4.xlsx-GO_MDD_AB-Unnamed_326
Genes (9): AKTIP, CADM1, DPT, FOXO1, HABP2, IQSEC1, PEX11A, TRARG1, VWC2

Column: NIHMS1554664-supplement-Sup_DataSet_4.xlsx-GO_MDD_AB-Unnamed_327
Genes (9): ABAT, ADAM12, CASQ1, DRD1, FBXO22, ISLR2, OPTC, PHLDB2, UBC

Column: NIHMS1554664-supplement-Sup_DataSet_4.xlsx-GO_MDD_AB-Unnamed_328
Genes (9): CDC42EP5, CSNK1G3, GAS6, HSF1, IMMP1L, PRELP, PRUNE1, SLIT2, TRIM68

Column: NIHMS1554664-supplement-Sup_DataSet_4.xlsx-GO_MDD_AB-Unnamed_329
Genes (9): C1QTNF12, EPHA5, KLHL26, PAMR1, PTPRO, RELN, RILP, SOCS1, TPM3

Column: NIHMS1554664-supplement-Sup_DataSet_4.xlsx-GO_MDD_AB-Unnamed_330
Genes (9): ATP6V0A2, CAPN5, GRID2, HAX1, KIAA1586, MMP23B, PRKD1, SERPINF2, TBCK

Column: NIHMS1554664-supplement-Sup_DataSet_4.xlsx-GO_MDD_AB-Unnamed_331
Genes (9): ACTA1, MLST8, PIK3R1, PLA2G6, PRTN3, RNF187, SP1, ST14, TCF7L1

Column: NIHMS1554664-supplement-Sup_DataSet_4.xlsx-GO_MDD_AB-Unnamed_332
Genes (9): ARF1, FFAR3, GGTLC1, GRIA4, IQGAP2, LAMA2, PTGDR, RFWD3, STING1

Column: NIHMS1554664-supplement-Sup_DataSet_4.xlsx-GO_MDD_AB-Unnamed_333
Genes (9): ADAM33, ANKRD53, BDKRB2, HHEX, IRS2, KLHL30, MMP1, RASA1, RFX6

Column: NIHMS1554664-supplement-Sup_DataSet_4.xlsx-GO_MDD_AB-Unnamed_334
Genes (9): CHRM1, CIB1, COL27A1, DAB2, GNG2, MMP3, PAM, RNF181, TMEFF2

Column: NIHMS1554664-supplement-Sup_DataSet_4.xlsx-GO_MDD_AB-Unnamed_335
Genes (9): ARHGAP26, CNDP1, ESPNL, IL7R, LAMB3, MAPK11, NR4A2, PDE2A, TMEM129

Column: NIHMS1554664-supplement-Sup_DataSet_4.xlsx-GO_MDD_AB-Unnamed_336
Genes (9): DAAM2, EIF4EBP1, FEM1B, MFAP5, OTULIN, PHLDB2, PRSS23, RAB3B, UBE2L3

Column: NIHMS1554664-supplement-Sup_DataSet_4.xlsx-GO_MDD_AB-Unnamed_337
Genes (9): ADRB2, FGD2, IRS2, LAMTOR4, LRRK1, PRSS53, PSAP, SLIT2, UBE2V2

Column: NIHMS1554664-supplement-Sup_DataSet_4.xlsx-GO_MDD_AB-Unnamed_338
Genes (9): ADAMTS12, ADAMTSL2, ARHGAP18, NSMCE1, PRKAR1B, PTAFR, SNCA, TNIK, UBL4B

Column: NIHMS1554664-supplement-Sup_DataSet_4.xlsx-GO_MDD_AB-Unnamed_339
Genes (9): ADAM8, EPHA1, MMP17, NPR1, SFRP2, SLC51B, TRIM56, UROS, WNT3A

Column: NIHMS1554664-supplement-Sup_DataSet_4.xlsx-GO_MDD_AB-Unnamed_340
Genes (9): ADAM17, BIN3, DRD5, LRRK2, PIK3R1, SMOC1, TNFRSF4, UBE2E3, WNT7A

Column: NIHMS1554664-supplement-Sup_DataSet_4.xlsx-GO_MDD_AB-Unnamed_341
Genes (9): APCDD1, C9orf72, CHP1, IQGAP2, P2RY1, PTPN1, TGM2, UBE2E1, USP12

Column: NIHMS1554664-supplement-Sup_DataSet_4.xlsx-GO_MDD_AB-Unnamed_342
Genes (9): ADRA1B, COL5A2, CPB1, DKK2, GSN, HDAC2, LONRF2, LRRK2, RASA1

Column: NIHMS1554664-supplement-Sup_DataSet_4.xlsx-GO_MDD_AB-Unnamed_343
Genes (9): ADORA2B, ARHGAP18, COL15A1, HMGB1, MOV10, MSRB2, RNF34, TMPRSS11D, TRPV1

Column: NIHMS1554664-supplement-Sup_DataSet_4.xlsx-GO_MDD_AB-Unnamed_344
Genes (9): ANKRD1, CASP4, EPHA1, GRIA1, IL1RAP, KBTBD2, SLC26A5, VIT, ZUP1

Column: NIHMS1554664-supplement-Sup_DataSet_4.xlsx-GO_MDD_AB-Unnamed_345
Genes (9): BIN3, DEFA1, GAS2, LMOD2, OTULIN, PPIA, RNF139, SRC, TMEM237

Column: NIHMS1554664-supplement-Sup_DataSet_4.xlsx-GO_MDD_AB-Unnamed_346
Genes (9): BLM, CDKN2A, COL6A6, FSHR, FZD7, MYO18A, PAK1, SPSB1, UCHL1

Column: NIHMS1554664-supplement-Sup_DataSet_4.xlsx-GO_MDD_AB-Unnamed_347
Genes (9): C9orf72, CDC42EP2, FBXL14, GNAQ, GPC2, LRRC8E, MMP21, MYO5A, TOMM7

Column: NIHMS1554664-supplement-Sup_DataSet_4.xlsx-GO_MDD_AB-Unnamed_348
Genes (9): ALDOA, ATG7, COL28A1, FBXW10, GSN, PRKCE, PSMA8, SRC, WIF1

Column: NIHMS1554664-supplement-Sup_DataSet_4.xlsx-GO_MDD_AB-Unnamed_349
Genes (9): ENPP1, LRRC8C, MALT1, MSRB2, MYO1C, ORM2, TAOK2, TIAM1, TMPRSS15

Column: NIHMS1554664-supplement-Sup_DataSet_4.xlsx-GO_MDD_AB-Unnamed_350
Genes (9): ADAMTS1, GHRL, ITGB1, LRRC8D, MBP, MTOR, ORM1, SLC39A12, ZNF738

Column: NIHMS1554664-supplement-Sup_DataSet_4.xlsx-GO_MDD_AB-Unnamed_351
Genes (9): ADAMTS5, ANKRD1, CLEC9A, DEFA1B, FZD1, LPAR3, OPA1, PCDH15, SH3RF3

Column: NIHMS1554664-supplement-Sup_DataSet_4.xlsx-GO_MDD_AB-Unnamed_352
Genes (8): DGKI, FGG, HECTD4, KLHL1, RYR3, SERPINH1, UBL5, USP43

Column: NIHMS1554664-supplement-Sup_DataSet_4.xlsx-GO_MDD_AB-Unnamed_353
Genes (8): ADRA2A, APRT, FGA, OTUD6B, PAK1, RNF26, SKI, TCAF1

Column: NIHMS1554664-supplement-Sup_DataSet_4.xlsx-GO_MDD_AB-Unnamed_354
Genes (8): CEP290, DIXDC1, FGB, GRHL3, MBD5, RNF213, RPS3, USP25

Column: NIHMS1554664-supplement-Sup_DataSet_4.xlsx-GO_MDD_AB-Unnamed_355
Genes (8): CDC42EP2, DSCAM, GSTM2, KDM8, PELI3, PPP1R9A, TWF1, UNC13B

Column: NIHMS1554664-supplement-Sup_DataSet_4.xlsx-GO_MDD_AB-Unnamed_356
Genes (8): ALDOA, CCAR2, FER, FIS1, MMP16, MSL2, PTEN, SCAMP5

Column: NIHMS1554664-supplement-Sup_DataSet_4.xlsx-GO_MDD_AB-Unnamed_357
Genes (8): ADAMTS3, ADRA1D, EPS8, GCGR, ITGB1, KCTD13, SREBF2, WNT9B
